Paper: PMC11163814
Gene lists read by software from the paper's tables and supplementary files (Rummagene). Names were converted to human gene symbols, whatever the organism studied; row order is not kept.

Column: 40104_2024_Article_1041.nxml-Table_2-Gene_symbola
Genes (16): AHCYL1, CBS, CLDN1, DHFR, IL10, MAT1A, MTHFD1, MTHFR, MTR, MUC2, OCLN, SLC43A2, SLC6A19, SLC7A9, TJP2, TYMS
